Source: Rummagene, which extracts columns of genes from supplementary tables. Genes are given as human symbols even where the study used another organism, and not in the table's order.

Genes (6): SOCS3, CD40, MYD88, GHRH, STAT1, NPY
Column: main.nxml-Table_1-Target_gene

Paper: PMC12547211
